Paper: PMC12195564
Gene lists read by software from the paper's tables and supplementary files (Rummagene). Names were converted to human gene symbols, whatever the organism studied; row order is not kept.

Column: microorganisms-13-01428.nxml-Table_1-Gene_Category
Genes (16): CXCL3 CXCL5 IL17REL IL2RA IL6ST MAPK4 MUC1 MUC13 MUC5B MUC6 NFKB2 NFKBIA NFKBIZ TLR7 TNF TNFRSF19
